Source: Rummagene, which extracts columns of genes from supplementary tables. Genes are given as human symbols even where the study used another organism, and not in the table's order.

Genes (50): ABCA13, ACER3, ATG4D, CAST, CCDC125, CYRIB, EGR3, ENAH, FBXL13, FOXO3, GJB6, GPR141, GUCD1, HGS, IGF1R, IL1R1, LETM2, LMBRD1, LPP, MAST3, MBNL1, MINDY1, NUDT5, PADI2, POLI, PPFIA1, QPCTL, RNF10, RNF145, RNF4, SIRPB1, SLC35A3, SNX3, SPIDR, SSH1, STAMBPL1, SYNRG, TCP11L1, TIMP3, TLE3, TMC6, TNFRSF1B, TSLIG2, UBN1, UBR2, UPP1, UPRT, VPS52, YTHDF3, ZNF528
Column: Table_1.DOCX-0-Supplementary_talble_1_TOP_60_targeted_mRNAs_4
Caption: the two groups (Figure 2C). The top 60 DE lncRNA-targeted mRNAs are shown in **Supplementary Table 1**  Click here for additional data file

Genes (7): C2, C3, C4A, C5, C6, PSMD1, RPS5
Column: fgene-12-684520.nxml--Sample
Caption: and conducted total RNA-seq. The detailed statistics of the sequencing data are shown in **Table 3**  Statistics of the sequencing dataC1C2C3C4C5C6S1S2S3S4S5S6

Paper: PMC8255928
